Paper: PMC9215004
Gene lists read by software from the paper's tables and supplementary files (Rummagene). Names were converted to human gene symbols, whatever the organism studied; row order is not kept.

Column: 12951_2022_1499_MOESM4_ESM.docx-1-Table_2_These_list_of_related_protein_antibodies
Caption: Some detailed materials and methods are provided in supplementary materials and methods (Additional file **4**)  Additional file 4. The detailed materials and methods are provided in supplementary materials and methods and include as follows: TEM, NTA, flow cytometry, RPLC-MS/MS, validation of genes by qRT–PCR, SEVs internalization, cell counting kit-8 assay, 5-Ethynyl-2′-deoxyuridine assay, ELISA assay, wound healing assay, cell cycle analysis, western blot analysis, and animal for SEVs labelling
Genes (8): ITGBL1 CD9 SMAD3 CD63 CD81 SMAD2 GAPDH TGIF2
